Paper: PMC6169730
Source: Rummagene, which extracts columns of genes from supplementary tables. Genes are given as human symbols even where the study used another organism, and not in the table's order.

Column: NIHMS77878-supplement-Supplementary_information.docx-2-IRES_containing_gene
Caption: RPL10 R98S point mutation in the Jurkat T-ALL cell line as described in the **supplementary data file**
Genes (8): BAG1 FMR1 MNT NKRF PIM1 RBM3 UTRN XIAP

Column: NIHMS77878-supplement-Supplementary_information.docx-3-Gene
Caption: RPL10 R98S point mutation in the Jurkat T-ALL cell line as described in the **supplementary data file**
Genes (25): ABL1 BCL11B CDKN2A CDKN2B CTCF DCLRE1C DNM2 EP300 ETV5 FBXW7 JAK3 MYB NKX2-1 NKX2-2 NOTCH1 NRAS PHF6 PTPRC RB1 RPL10 SETD2 TDRD6 TLX1 TLX3 WT1
